Paper: PMC3738143
Source: Rummagene, which extracts columns of genes from supplementary tables. Genes are given as human symbols even where the study used another organism, and not in the table's order.

Column: bjc2013363x5.xls-Sheet1-Supplementary_Table_1_Primer_sequences
Caption: Click here for additional data file
Genes (10): COXFA4L3, DPEP1, FASTKD4, GAPDH, IFI27, LITAF, OLFM4, RHOC, SDCBP2, TM4SF1

Column: bjc2013363x7.xls-Supplemental_Table_2-Unnamed_2
Caption: Click here for additional data file
Genes (47): ACTG1, ARMC6, CA2, CKB, CLDN23, COL1A1, COXFA4, COXFA4L3, DHRS9, DPEP1, ETHE1, FASTKD4, FCGBP, FXYD3, GCNT3, GPA33, GUCA2B, HNRNPAB, IFI27, IGF2, ITM2C, KRT20, KRT8, LGALS3, LITAF, MUC12, ODC1, OLFM4, PADI2, POLR3E, PPARD, PRDX6, PUS1, QSOX1, RHOC, RNF44, RPL8, RPS19, RPS23, SDCBP2, SLC26A3, SPARC, TGFBI, TM4SF1, TPI1, UBE2I, ZFP36

Column: bjc2013363x6.xls-Supplementary_Table_1-Unnamed_2
Caption: Click here for additional data file
Genes (279): ACADS, ACTG1, ACTG2, ACTN4, ACTR3, ADA, AGPAT2, AGR3, AHCYL2, AK1, ALKBH7, AMN, ANXA2, AP2A2, AREG, ARHGAP19, ARLN, ASS1, ATP1A1, ATP1B3, ATP2A3, ATP5F1D, B3GNT7, BAIAP2L1, BAK1, BSG, BST2, C11orf86, CA1, CA12, CA2, CALM2, CAP1, CAPNS1, CCT6A, CD177, CD276, CD74, CDA, CDC42EP5, CDH1, CDH5, CDHR2, CDHR3, CDKN1A, CEACAM1, CEACAM5, CES2, CFL1, CHRDL2, CKB, CLDN23, CLDN3, CLDN4, CLDN7, CLTB, COL1A1, COL1A2, COL26A1, COPE, COPZ1, COX8A, COXFA4L3, CYSTM1, DEFA5, DEFA6, DHRS9, DPEP1, DUSP1, DYRK1A, EDEM3, EDF1, EEF1B2, EEF1D, EEF2, EEIG2, EMP1, ENTPD1, EPCAM, EPS8, ETHE1, EZR, F11R, FABP1, FAM3D, FASTKD4, FCGBP, FGFBP1, FLNA, FLNB, FN1, FOS, FOSB, FRMD1, FTH1, FUS, FXYD3, GAPDH, GCNT3, GDF15, GFAP, GNA11, GPA33, GPRC5A, GRIN2C, GRN, GSN, GUCA2A, GUCA2B, H2AJ, HARS1, HBA2, HBB, HHLA2, HLA-A, HLA-B, HLA-C, HLA-F, HNRNPA1, HSPA5, ID1, IFI27, IFIT3, IFITM1, IFITM2, IFITM3, IFRD2, IGF2, IL32, ITM2C, JHY, JUNB, JUND, JUP, KLF6, KRT19, KRT20, KRT8, LAMA5, LARP1, LCN2, LGALS3, LGALS4, LITAF, LMNA, LRP10, LSR, LYZ, MALL, MAPK3, MEP1A, MGLL, MIDN, MISP, MRPL57, MS4A12, MT2A, MUC12, MUC13, MUC2, MUC5B, MVP, MYL6, MYO15B, MYO1A, NACA, NHERF1, NME2, OLFM4, P3H2, PABPC1, PADI2, PARM1, PCLAF, PFN1, PHGDH, PHGR1, PIGR, PLAC9, PLEC, PLIN3, PLS1, PPARD, PPDPF, PPIA, PPP2CB, PRDX6, PRR13, PRSS3, PUS1, PYGB, PYM1, QSOX1, RACK1, RHOC, RHOF, RNASE1, RNASEK, RPL10, RPL12, RPL13A, RPL19, RPL21, RPL23, RPL23A, RPL28, RPL3, RPL35A, RPL37, RPL39, RPL4, RPL8, RPS15, RPS18, RPS19, RPS2, RPS20, RPS23, RPS4X, RPS5, RPS8, RPSA, S100A10, S100A14, S100A16, S100A6, S100P, SDCBP2, SELENBP1, SEMA3B, SERINC2, SFN, SH3BGRL3, SLC12A2, SLC25A6, SLC26A3, SLC39A13, SLC44A4, SLC45A2, SLC67A1, SMPDL3A, SPARC, SPDYA, SPINT1, SQOR, SRI, ST14, ST3GAL4, STAP2, STARD10, TARDBP, TARS1, TFF1, TGFBI, TJP3, TM4SF1, TMBIM1, TMEM45B, TMEM54, TMEM59, TMEM67, TPI1, TRABD2A, TRIM28, TRIM31, TSC22D1, TSPAN1, TSPAN3, TSPAN8, UBE4A, UGP2, UPP1, UQCR11, VILL, VSIG2, VWC2, WFDC2, XAB2, ZFP36
